Paper: PMC9297641 (part 24 of 92)
Source: Rummagene, which extracts columns of genes from supplementary tables. Genes are given as human symbols even where the study used another organism, and not in the table's order.

Column: 12920_2022_1306_MOESM3_ESM.xlsx-GO_gene_sets_used_in_the_GSEA-Unnamed_62
Caption: Additional file 3. GO and KEGG gene sets used in the GSEA
Genes (1912): NPHP3, SYNPO, MTA2, TAF9, CLEC4C, RUSC1, EPHA4, SORBS2, HLA-DRB4, PRKCG, SEMA7A, LALBA, DHX16, PABPN1, STYXL1, POU4F1, PAX7, TRIM36, CLEC4A, GAD1, OCRL, CLIC2, PIN1, PIGV, PTPRM, PPP2R3B, COX10, TCF20, HIP1, PSMA3, CNOT2, PANX2, GNAT1, CYFIP1, ATF3, PEX3, CEP63, JAM2, USP51, TRIM44, WNT7A, SIPA1L3, SACS, RAB11B, PPP1R3A, RHOA, SLC20A2, ITGA4, CD276, DAPK3, HLA-DQB1, HSD17B8, TGFB3, NAPA, CTSK, ALDH2, TRIP11, LGMN, SGSH, CACNA1A, CLN5, GABRD, KCNJ5, EIF4G3, DCC, HPGD, ANG, FZD2, FER, CUL3, ABCG5, RAD51, KRT17, CCNH, PGAM1, GPR55, MSH2, ULK3, MNDA, RFC2, CLN6, FOLH1, PTAFR, ICOS, RPL30, YY1, RPA2, TNNI2, ATP8A2, AKR1D1, TSC1, IGF1R, IL18RAP, ABCA1, SRCAP, ZNF675, CSF2RB, SEMA4A, MCOLN1, UPF3B, NAGLU, DMD, OXTR, ATP6V1A, ARF6, SPRED3, ATP2B4, TACR1, CRK, AHI1, FEZ2, ACTN2, TNNT1, NFASC, FRAS1, PRDM9, ALKBH1, TSG101, ZNF207, DOCK8, RIPK2, BAG4, TEK, FLNB, UNC13D, FYN, POR, SLC3A2, CSNK2A2, AGPS, DLG2, CDK5RAP2, ADAMTSL5, SLC9A3, SPAG9, JUN, PHEX, PTPN11, PSMD11, JAK2, LSS, UBB, HADHB, TERT, TCP11, LSM10, PSMD13, ADIPOR1, STATH, EHHADH, DDB1, ATF4, FIP1L1, NUP210, PRKD2, ISLR2, NMD3, SAFB, VEZT, DNM1L, CYP17A1, NKAP, VPS13A, PARP9, GNB3, APC, RUSC2, RAB18, RPS19, UXS1, PTP4A1, POU2AF1, DHCR24, TBXA2R, FARS2, PFN2, COXFA4, TGIF1, APTX, DNM2, PFKFB2, VANGL1, GUK1, NCK2, CYP1A1, TARDBP, IDE, SIX4, DNMT1, PPIA, PAX1, TSLP, CLPB, BMAL1, HTR1A, TUBB3, KCNK9, PI16, HIF3A, FAP, GLS, ZBTB7A, CD209, CSF1R, RAB3GAP1, ENPP7, PLCG1, IL5, KCNAB2, GPC4, KCNJ14, BSN, PRDM5, RPS24, FUS, DMAP1, CNGB1, SEMA3A, KCNJ10, IL6, TMEM98, PSMC6, ABCG1, FANCL, CCL23, SGK3, DPYD, VPS13B, RAB8A, MECP2, SLC39A13, KCNJ16, BCCIP, PLXND1, BBS12, TMEM70, CD14, MYC, KIF1B, IL1R1, LIPA, PTPN22, HOOK1, PHACTR4, FBXW8, TMEM79, CDC50B, EIF2B1, ZNFX1, CNOT10, EIF2S3, UGT8, DKKL1, LMOD3, LRRC32, ENTPD6, MAB21L1, PLA2G6, TALDO1, TWIST1, KIF2B, RP2, IL10, MCPH1, RAD50, STAR, ABCA2, FLNA, AAAS, JARID2, ASNS, CD74, HHIP, CLTCL1, EFNB1, MKRN2, PRKCI, ALDOA, STXBP3, FRZB, TBCD, CX3CR1, SKI, GATM, MYOZ1, PCNA, F7, CDC40, PRX, LGR6, METTL3, CD151, CXCL5, PTCH2, RHOT2, RYR1, SLC4A4, BRF1, JAG1, POLD1, LRRC14, SFI1, RIPK4, EN1, NDEL1, FCHSD1, CASP10, BBC3, BMPR1A, SCN10A, PLCB1, MAG, ENOSF1, ZXDB, EZH2, SETMAR, OTUD6B, ADAM9, DENND1A, FLT4, FSIP2, ABL1, GLI3, ATP6V1G1, DCTN4, PSEN1, PRKAA1, VEGFB, RELN, POLR3A, NPHP4, CHD7, ANXA3, NHLRC2, DYNC1I2, MPPE1, FGFR3, STK39, SS18L2, NUP43, MLYCD, PDE6B, MAP3K1, FLI1, AGTR2, SERPINB9, ADARB1, RNF168, XPC, VGLL4, CEP135, CA2, PPIL2, TREX1, P2RX1, IRS1, CYP4F3, HMOX1, KLC2, ATP6V1B2, THBD, ANXA1, FAM53C, RBM8A, HAVCR2, GPD2, PSMD9, CPNE9, SPTBN4, TNNI3, NBEA, DDX49, ARFIP2, FGF19, SPHK1, PML, DCXR, OR1C1, CXCR3, KPNA5, TPCN2, IFIT5, LPIN3, VAX2, WNT3, CSK, ALX3, GPR101, CRADD, CAT, POLR2H, PEX14, ALG13, DLG4, EVL, CTNND1, SH3BP4, PHKG2, PPM1D, PSMA6, EMP1, COX7B, WDR35, RELA, PDXP, MLH3, APRT, MTHFS, GBGT1, IFT57, SRF, LIN7B, RECQL, DHCR7, TCIRG1, RORA, RAC1, NDUFA10, HLA-DRB1, CCR2, ASH1L, LDB2, RGS4, SFTPB, UBE2A, CXCL12, PALLD, TRAIP, MMP14, FOXE3, ASAH1, PTK7, NDFIP1, IGBP1, PPP1CB, MUSK, NUP62, SMPD3, IL7R, DNAL1, TGFBR2, GREM1, TPP2, COL9A3, CACNG8, TNFAIP3, COL17A1, NDUFA13, RPL7L1, DVL3, SP3, NOG, HERC2, AIRE, XPA, PNPT1, ACTL6B, BCL2L1, PAXIP1, KIF5C, SFRP1, CLDN11, EYA4, BIN1, IFITM5, PF4, RUVBL1, TYROBP, MEGF8, TBL1XR1, FAH, SLC12A6, DALRD3, EGF, POP1, EIF4G1, HS6ST1, CYP2R1, MFHAS1, ITGAM, MRAP, FCGR2B, MEF2A, NGLY1, CCL14, AZGP1, DAD1, GNA11, DLX3, SLC2A8, ECM1, VASP, CCT6A, FOXJ1, NGFR, ZNF580, TBX6, JUND, FGL1, HDAC2, SURF1, SCO2, CHRNE, PPA2, PLAA, S100A6, MMP15, MPV17, SARM1, XRCC4, PCYT2, TRIB2, POLN, ZMYND10, PDGFRA, TRPV4, TBC1D17, SLCO3A1, SNIP1, MC1R, DOC2B, MGAM, SAA1, GBA1, MRPL20, SCYL1, ABHD6, BARD1, FRAT2, SHMT2, HGD, IKBKG, PURB, ATP6AP1, TAF1A, FLII, OBSCN, STK3, NLRP1, ZSWIM6, CDH15, ZCCHC4, LYZ, BIRC6, KIF20A, MSH3, MRPL44, BUB1B, ADAMTS15, TNFRSF1A, CWF19L1, TCN2, IL21, CSPG4, PTK2, NUB1, CD1C, HLA-B, DHODH, UQCRC2, DPY19L1, FUNDC1, ADRB2, TCF4, IDH1, NRAS, RET, FUT5, SFRP2, DEFB106B, RPH3A, BCL6, GCH1, HSPB1, MTRR, RPLP0, MAPK1, LYN, MESP2, TOMM7, FBXO7, ZDHHC17, GATA4, QDPR, CCL13, CXCL14, TRAK1, KCNK4, XPNPEP3, OR4C11, EML4, PLAC8, DSP, EGFR, GOLPH3L, STX17, SERPINE2, P2RY11, SOS1, SLC26A2, ADAR, PREX1, CORO1C, NEK8, AGER, F8, TPM1, IRF6, APP, ROCK2, PSME1, RNF121, OFD1, POMGNT1, SYNE2, SLC25A5, PSMC2, AKAP8L, STX19, ACRBP, OBSL1, TRPS1, STAG1, PARK7, BLM, RAD51C, TREM2, RNF8, MAFB, FIBP, F5, LAMP1, SLC35D1, ZDHHC7, WIPI1, DYRK1B, NSD1, LAMB3, CYP7A1, HINT1, ADAMTSL2, XRCC6, CHTF18, PDGFRB, TXNL4A, MSX2, CDC42, HMGB3, CHD4, WNT10B, WDR48, VCP, PDE6H, BOLA3, GPAA1, PEX12, TTN, NNT, MDK, PANK4, KIF5B, SMAD5, LRRC8C, SATB2, KIF7, GPC3, CRIM1, FGR, MYD88, MAPKBP1, EIF5A2, GRIK2, CNR1, SFPQ, DYRK2, KCNJ8, ITPKA, DYNLL1, REST, SDHA, CAMTA1, UBE2D3, TMTC3, SERPINH1, SYT17, SLC8A3, CLDN19, CTRC, AURKB, LZTR1, ERBB3, HUWE1, MTMR9, TRAF3IP2, CIB2, CHMP4B, PSMB4, EXOC6, PTPN23, TAF5L, SMARCB1, RAB5C, ACTG2, HEMK1, PLEKHA1, MAP4K4, SYVN1, DUSP22, E2F1, SLIT2, RFWD3, NPR2, PKP2, RPL23A, CXCR4, NDUFB11, NPAS2, MEN1, ATIC, PLN, ARHGDIA, VAC14, NOL3, LDOC1, SEC61A1, SOX18, SLC6A20, ARID1A, RASA3, PEX7, NEFL, AP3M1, CHN1, OR1L8, NDST1, MMP21, CDH1, OTX2, TOR1AIP2, SIRT4, GLB1, CACNA1H, RAD54L, STK36, WDR33, NEK10, GFM2, G6PD, STH, ABCD4, P2RX2, C1QBP, XRCC2, MAP1B, FGFRL1, PIGN, CHMP2A, SIPA1L1, AMIGO1, TSPAN15, SETBP1, NPY2R, FKBP10, TNFRSF1B, DYRK1A, CSNK1D, FBXL4, KCTD17, FBXO44, LIMK1, ITSN1, SRC, NXT2, SDC2, ITM2A, GPX1, MYBPC3, EGR1, TPH1, UCKL1, PON2, TTC21A, HEXB, MMP28, EXT1, GALC, FOXP1, ABCD2, NF1, CRNKL1, RAB27A, SYT12, GMNN, NTRK3, NPC1, RBBP8, TBXAS1, MVK, GBX2, BCOR, ECHS1, PINK1, AURKA, INSIG1, LPIN2, ROM1, TLN1, CTBP2, CSPP1, C6orf120, CAMK2D, UQCRB, CLOCK, ACLY, TAC3, PRIM1, IFT81, PPP1R9A, ATP6V0D2, IL4R, PIK3CD, LATS2, CASP5, PSMD10, DGAT2, BICD2, IL2RG, OR1J4, CNBP, TGFB1, MRPS5, MYOC, RPGR, SLC45A3, MMAA, RRM2B, LCE1F, LNPEP, SRPK2, RNF40, BMPR2, RPL31, AKR1C3, SDCBP, DNAJC1, CREB3L1, CD38, MID1IP1, SKIC8, DCPS, EXOSC2, RSAD2, PARVG, FANCE, APOBEC3G, ERCC2, CCDC47, GATA5, IL15, EIF2B2, PSMA1, TINF2, CRX, PCSK9, AKT3, USP36, CEBPA, MLLT3, SAXO6, SLC6A13, PRKAR1A, FTO, NUP88, C6orf89, SLC4A5, KL, TMEM67, SELP, NDUFS2, GTF2IRD1, BAG3, SP100, ERCC8, NR0B1, GLTP, WRNIP1, EEF1A2, TRAF2, MAN2B1, AUTS2, SMAD1, RYR2, RHBDD1, CHD2, KCNE1, PPM1A, PICALM, DPH2, PCYT1B, SULF2, PRKCA, NRP1, FBLN2, SUMO1, TNFSF12, NDUFB10, XRCC1, PATZ1, ANKRD17, IFT52, GRIA2, USP5, COL6A3, EMP2, DHX29, PSME2, TNNI3K, CD86, DDIT3, IRF8, SPIN3, UCK1, ITCH, SDHC, ACVR1, LRP1, PAX4, NEU1, QRSL1, ANAPC2, ARFIP1, EDARADD, SPAM1, KCNH6, RP9, PTGS2, MIF, ANKRD28, ZBTB16, DHX38, POMT1, CHRNG, KIF14, PPP2R5D, TRMT5, INSR, LIMK2, ERAL1, PSMB5, VPS4B, APOA1, PSMB1, IL7, CTNNB1, FASLG, EPHA1, APOL1, NUP155, PENK, GALNT14, RPGRIP1, SNCA, PDGFD, NPM1, MASP1, MTA1, NARS2, LCP1, AIF1, GNE, DUSP21, BFSP2, IFT122, LIG1, CPT2, ADORA2A, MYL2, SMARCA4, PPHLN1, SSH1, GBF1, MIF4GD, RNF13, ACHE, RALB, IL6R, FBP1, C1QA, APEX1, PEX10, B2M, PSENEN, APOC2, TRIM62, KIAA0319, TOR1A, CCL3L3, TRPC6, GALT, MKLN1, ELN, LRSAM1, BGLAP, PDE4D, DLX4, MAP2K6, MAOA, ZNF431, PIK3CB, SMAD4, DLL1, THOC2, PHYH, IRF5, NEK2, DRD3, FKRP, LONP2, RBM15, NUSAP1, AKT2, DNAJC15, ERN1, PAK1, SLC38A5, ADD3, UQCRFS1, MCOLN3, GSTP1, SV2A, STAT3, HAS3, HLA-F, AP1S2, PRKACA, ARRB2, MYOT, CR2, TRPM4, GCDH, EP300, SNAP25, RPL26, HMOX2, PPP1R1B, HDAC1, L2HGDH, LRRK2, NDUFA9, PGLYRP4, RARG, FGF21, CHCHD7, ID2, FBXO31, PAM, DVL1, PMS2, LGR5, EXOSC9, OR6C3, NFAM1, CYP27B1, LBR, IRS2, METTL2B, STX2, ALOX15, TMF1, TLR7, PBX1, RPL37A, KCNK1, IL6ST, JMY, PORCN, EXTL1, GNS, DICER1, CTRL, HSD17B3, CREBBP, NFIX, ZIC2, SLC22A6, GTF2H5, SEMA3E, DEAF1, ENTPD4, PPP2CA, TUBG1, TTLL5, ENPP3, SLC11A1, ARHGEF7, DDX6, F2R, UMOD, GPBAR1, GNRH1, STXBP1, CLSTN3, NTNG1, BAD, STRN3, EVI2B, ATP11C, TSPAN7, AACS, DERL2, SMARCA2, IRF4, OPA1, UCHL5, CASK, MKS1, ATXN3, STIM1, ZNF41, SNX14, STAG2, POMT2, LPIN1, JAM3, RPS7, GSS, ADAM17, NR1H4, BCL9L, SNX16, HBA1, ACTG1, COL18A1, MYO1E, GATA1, GRIA3, GDF5, EPB41L3, SLC13A3, MRPS17, AGA, BCAN, LGALS3, PPIB, ZBTB1, TCOF1, GOT1, NUDT11, CALCOCO1, DBR1, SNAP29, DUSP5, SKIC2, STOX1, CEP192, DYNC2H1, ANAPC1, PLP1, RNF185, LBP, TPI1, PNKP, KRAS, CDCA8, PSMC4, MRPS12, ATF7IP, PEX5, CHST3, CTSD, PLA2G2A, ATR, ETV6, SPAG16, TCF12, KISS1R, COX5A, DDX5, PIK3R2, WNK3, GAK, TYSND1, XYLT2, ATXN2, WT1, ACSL1, NAV3, CLTA, NEK1, BCL2, AGTPBP1, PDGFB, ACAT1, MAGEA1, KMO, GHRL, PLA2G4D, STAT4, INA, HSPA8, MAPK3, MRPS10, WFS1, MYB, TMEM107, TCEA1, FGA, NUCKS1, YAP1, SLC67A1, PARP1, WNT10A, DHRS3, JMJD1C, FGF2, ITGB1, TACR3, RCE1, ANKRD11, TP53BP1, SMARCC2, PODN, UHRF1, HERPUD1, SELL, BACH2, AS3MT, NCR1, HK1, TLR4, PPARA, ACSBG1, ITLN1, TRAF7, AGL, CHEK2, IL4, KCNA1, CTBP1, MDM2, RNASE3, ABCA3, APOBEC3C, TTC12, VNN2, ARL2BP, MAP3K7, NFKB1, SPHK2, SERBP1, FASN, CLEC7A, FOXP3, RRAS, FZR1, RPL12, MRPL47, KRIT1, AIFM1, PODXL, SLC9A1, PPP3R1, NHERF4, HTR2A, GPRASP3, SMAD3, ELP3, TSPAN13, INPP5D, SMG6, GPD1L, TXNRD2, USP7, SLC25A24, BID, USP27X, GMFB, UFC1, APOBEC3B, LGALS13, PRKCQ, AGXT, HTRA1, ERBB4, CRLF1, MYOD1, MUC1, ZC3H12A, CNOT3, SMARCAD1, STK24, SLC25A12, PPP1R10, MEF2C, MORC2, DHX37, PRPS1L1, POLG2, MCM8, GYG1, RAB3A, CLDN1, PER2, GFPT1, NAT10, SPO11, CALM2, MTX2, DMBT1, CCNB1, GSN, ISL1, NAP1L2, WAC, FKBP4, FGF20, SCN3A, LRRC8A, CAV1, MS4A1, EHF, NOTCH2, GHITM, RFPL1, HESX1, SH3BP5L, NOS1, DCN, DLST, DNM3, TRPV6, CCNF, FUT8, BNC2, GSK3B, SCAMP5, GM2A, DNMT3A, ARX, MYH11, IL19, INPP5E, HORMAD1, DPYSL3, CD2, CPLX1, AEBP1, SHOC2, ERF, IFT80, TLR2, CCL5, NFIA, ITPR3, LSM11, SH3KBP1, PPP1R15B, SCARB1, HOXA1, PSMB9, ADCY4, SCN1B, PLP2, IDH3B, STIM2, MCM6, TSNAX, IQSEC2, PPP3CB, CHMP2B, TRIM5, NEB, DNAJA1, CNIH2, MICAL1, MYO5A, RSPRY1, POLR2L, AXIN2, SLC10A7, MRPS9, MUC20, DGAT1, ATP6V1E1, DHX9, ACOX1, CEACAM1, CLIC4, RNF180, CDKN2B, PCSK4, OGT, NKX3-1, DHTKD1, WDR54, BCL10, SHH, RIOK3, HLA-C, SELPLG, SYNE1, ALAD, PRKAG2, NPLOC4, NDUFA1, TRIM33, CPNE6, GGTA1, FBXW7, SLMAP, LETM1, STX7, KLHL9, CYP27A1, FABP5, TRMU, IFNA7, SON, KIF11, HCN1, BAZ1B, PSMB8, BACC1, RARRES2, PIAS2, ALG9, IGLL1, TRPC5, LAMA1, SCN5A, RDH10, SREBF1, EDN2, L1CAM, EIF4E, IRGM, IVNS1ABP, GDPD5, NUP98, CLDN5, SIN3A, GPHRA, IRAK4, ATP6V0B, SOD1, ITGA6, SUCLG2, PTGDS, ANTXR2, BTK, HSD17B4, TRAPPC2, PREPL, DUSP2, SMC3, DNAI2, PHF2, PTS, MBTPS2, NLGN1, PRKDC, PDSS2, CYBB, PSMC1, GRIN2B, PKN1, UTRN, ATP2A2, PROK2, SLC4A2, NUMA1, PDE6D, SLC16A11, GML, IFNGR1, DBN1, TAF11, FRMD4A, ABCB7, AP3S1, TFAP2A, SCT, CTLA4, RAE1, USP9Y, YTHDF3, AKT1, S100A12, CDK5R2, DMWD, ACOX2, CCNYL1, ATRX, NFKB2, MTM1, S100A9, BAP1, DTL, HLA-DRB3, RPS6KA3, ATM, RAB11A, MAP1A, CBS, YBX1, JAG2, TBCE, NFATC3, SNX10, USP8, RPS15A, LAG3, PHPT1, EVI5, CYP26B1, COG7, IL1B, KRT9, NR4A2, ACTB, RAET1E, ONECUT2, TNF, RANGAP1, PTPN7, NPHP1, RAB11FIP4, GUSB, COL9A1, RPS17, ATF2, ATP1A4, SMOC1, MRAS, RASIP1, BSCL2, B4GALT5, ERCC1, KRT16, IARS2, NDUFAF1, GLUD1, CXCL10, TPM2, SEMA6A, PRDX1, ZDHHC6, FDFT1, SLC6A11, RAD23A, ACE2, ZNF622, RPS26, NLGN3, SYT8, RNASEL, SLC9A4, CEP55, PLCB4, EIF5, KIF4A, PHACTR1, STXBP2, PRPF8, CENPE, APOC1, TCF7L2, LCN2, TRIAP1, CDKL3, SMAD2, HMGB1, MT1A, ADNP, PDE4B, OR1N2, RACGAP1, PER1, HOXA6, DAG1, CD40, MRPS11, RPS23, PPP1R15A, JUP, PIK3C3, HSPA1B, CLCF1, ALAS2, ATP12A, IL12A, HDAC4, HLA-G, EPB41, CDH2, BBS2, GPSM2, SMURF1, XKR8, NPTN, PSMC3IP, AVP, PPME1, DYNC2LI1, PIGS, CFLAR, GATA3, EBP, HPN, SULF1, ARMC5, FGB, ASL, CDK5R1, MRPS22, PPP2R5A, MLC1, DRC2, SREBF2, ADIPOQ, OPTN, TMTC2, SHOX2, RBBP7, SOX4, AP2A2, ULK1, RNASEH2A, PRNP, RPLP2, PTPN2, GSK3A, P4HB, PIK3R1, TMEM119, LPL, DHX30, BRCA1, ESD, CASP8, BECN1, FOS, RASA1, ATF5, CRYZ, MIER1, KLC3, BMP2, SARS2, MYEF2, ZNF335, SPTAN1, SLC45A1, POLD4, NIN, OSTF1, SLC22A11, NCBP2, HAO1, FGF1, PPP1R9B, RDX, GATA2, EIF4EBP1, MAFF, APLP2, ERBB2, ICAM1, FAT4, DUSP26, EPB41L1, LMNA, EDN1, PTPRC, GLA, IGFBP7, TP53, HIPK2, EPM2AIP1, PTRH2, LGALS9, TPM3, AZIN1, XPO5, CAMK1, GAPDH, SERPINA1, LYST, ALG14, RNF6, SYTL4, DUSP1, RAD9B, CLN8, EFNB2, EXT2, FAM3A, OPN3, CFL2, GPR179, NAGPA, RB1, ITGA7, GABRE, PIK3C2A, WNT11, SAR1B, TBX22, NBN, TNFSF4, BMP1, GPX4, FKBP8, ACAA1, DTX1, NCF1, FOXC2, CCL7, GALNT2, TBX20, PFDN5, BRAF, COL7A1, INPP5F, SLC5A6, HRAS, NR1D1, PHLDA2, GNAI1, NTRK1, IGF1, DKK1, TXK, CPAP, DNASE1, MTO1, PTBP1, ENPP1, MBD5, BAX, TGFBR3, ABCD1, DDHD2, GABRP, VDR, CYP2E1, SLC5A8, ARG1, HES3, HCK, HMGB2, SIAH2, CANT1, KIAA0753, CDKL5, HOXD13, MGST3, KIR3DL2, ZMAT2, SUCLG1, PRMT6, ETFA, FBN1, SMO, PEX6, GNAO1, ALMS1, TF, MAD2L2, LMOD1, ATP6V0A2, HSPA5, HRK, COL5A1, TYRO3, DTNA, KCNB1, SMARCE1, JAK3, TAS2R39, ATP7A, C14orf39, NSFL1C, PRDX2, SLC39A14, CALB1, MAK, EPAS1, HYPK, MYH3, DYNC1LI1, GSTO1, DPP4, TMED6, TNFRSF21, GNAI2, FDPS, IFNG, SLC25A4, KALRN, SOS2, UBE3A, WRN, GDI1, GADD45A, MAF, DCTN1, NLGN4X, SCP2, TOR2A, TRAF6, SHC1, ITGB2, GABRB3, HIRA, LIF, EIF2AK3, PTTG1, CASQ1, CAV3, TMEM38B, ALDH5A1, PRDX6, RREB1, SLCO2A1, CD40LG, SLCO4A1, PNPLA2, CCND1, TRIO, DNAJC13, SDHB, PEX13, POLE, SDHD, PRKCD, PYCR2, NCKIPSD, BDKRB2, CLIP1, SYTL2, NUP93, NRIP1, OSBP, IL23A, SRI, FAM89B, RAPGEF6, IRAK1, PDE8B, SPTBN2, AP2B1, SERTAD2, GPR35, CRY1, TRIP13, CTNNA2, HSPE1, ARNT, MAPK9, HLA-DPA1, GPX3, ADA, MDH2, SLC28A1, MDN1, ADAMTS19, ADM2, CLCN7, ZNF354A, CCL4, MED12, FFAR2, PRRT2, ATP6V0C, ZMPSTE24, CTR9, ATP13A2, OR12D2, HSP90AB1, STAT5B, IRF1, NDUFB3, FBXO5, RPS6KA6, WWOX, PA2G4, CNTNAP2, ARF1, CDK8, HEMK2, COG5, TBL2, IRF7, FGFR4, MEGF10, SCAP, ARSB, SLC22A16, CYB5R3, RPS28, NDUFAB1, GP1BB, EPN1, PRPF4, MID1, SYNJ1, FHIT, OPCML, DMPK, HSF1, TBC1D10C

Column: 12920_2022_1306_MOESM3_ESM.xlsx-GO_gene_sets_used_in_the_GSEA-Unnamed_63
Caption: Additional file 3. GO and KEGG gene sets used in the GSEA
Genes (1922): CAMK2N1, PKLR, KRAS, S100A8, POU2AF1, NDUFB11, DVL1, TTC7A, RP9, UBC, CAPN3, PDHB, SLCO2A1, RELA, DTNBP1, CX3CR1, ZMYND8, ABCA3, SFXN1, TMEM102, NEB, ACIN1, GAMT, SHH, ALG13, RAB38, PIGG, PIK3R1, MAP3K6, TAL1, MLYCD, MT1B, TERF1, DCLRE1C, CSNK1D, NDUFAB1, DDX27, LRRFIP1, NCKIPSD, TBC1D17, HSPA8, SDC1, SYCE1, SLC6A1, MCCC1, IGF1, GPS2, CYP1B1, F5, CCR10, LMTK2, CRTAP, XK, MMP17, IFNA8, TNIK, ADRA2C, DIP2B, CTLA4, CIDEC, LARP7, COX10, MAG, CD40LG, DRD4, GALNT12, SRP54, LRP1, GP1BB, PYCR2, XYLT1, EXOSC10, RDH8, PLAGL2, GATA1, SLC2A8, STK36, HTRA1, PSMA7, SLC24A1, PREPL, PDHA1, DCC, NPPC, HTR1D, CHSY1, CYP26B1, DNASE1L3, AQP2, RPS3, RGN, IKBKG, CD55, RPS21, CREBBP, CAMK2D, GPR65, CD2AP, STOM, ZDHHC2, OVOL2, PELI1, GLYCTK, AGRP, NR2F2, PDE4D, FDPS, BNIP3, SLITRK3, GPAA1, TMEM67, GJB3, AKAP8L, APEH, C19orf12, USP25, IRS1, RPS2, ABCG8, PVR, IFT57, TMF1, ERCC2, BRAF, KCTD13, GAD1, PTPN5, SLC25A12, BAIAP3, ADAM17, NDUFA7, HSPD1, ALB, ANXA1, RPS9, ARSA, MSN, CRY1, NFKBIZ, ANG, LY96, CCDC22, IDH1, TSPYL1, RAB26, COBLL1, HDAC8, EWSR1, RIN2, SATB2, DGAT1, KIF1B, PKN1, DNAJB2, VDAC1, CCL14, IFT80, PTGDS, BMPR2, PER2, SEMA4G, HDAC2, C5, KRIT1, PARS2, HBEGF, MAPK8, TRPV4, PEX19, PRDM14, BMP5, LCK, PSMA1, IRAK4, CRB2, ABCC3, HLA-G, B3GALNT2, HMGB1, NOTCH4, CFAP418, AGTPBP1, CLEC12B, GRK1, XRCC2, BBS12, PANK2, FNTB, HEATR5B, KIF1C, FOXJ1, CLEC4A, GNG3, EGR2, ANGEL1, DGKQ, MECR, SOD2, RAB11FIP2, ARRB2, CYCS, DSC1, CDC50B, CTSG, RXRA, PHF6, AGRN, SSH1, FXYD1, MYO5A, ACP5, GRIK5, SMAD5, ZDHHC21, HSD11B1, DPT, DDX1, POLG, FAM50A, LIPH, DTYMK, OVGP1, KIF5B, PLCE1, AIG1, TFIP11, CYP2R1, TTC8, RFX3, RB1CC1, FIP1L1, MTPN, FLI1, CFLAR, MIF, USP28, ARL6IP1, NDUFS2, FBXO7, PTGER1, RFWD3, SKI, DDI2, SMARCAL1, MORC2, IGF1R, TFDP3, UFM1, CXCL9, HSPB1, PPP1R10, CCL16, AP4E1, PLEKHB2, CD1D, B3GALT6, SOX10, MAML1, ECEL1, RORA, FBXO4, TAF4B, CDKL3, RBM4, HYLS1, SMG1, PRKAB1, MUC16, HSD17B7, IRAK2, CAV1, CHRNA7, ECH1, DHODH, NTHL1, DUSP6, TNFSF12, LFNG, PLXNB2, EIF2B5, CDH1, FSCN3, TXNL4A, DCX, TTN, ICAM1, DPP4, MFHAS1, PDCD2, F13A1, OR11A1, SHMT2, SGPL1, NUP93, PDGFB, SUCLG1, RNASEH1, FFAR3, RAF1, PPP1R9B, ATP6V1E2, WDR73, CDCA7, FEZ1, SCOC, SLC39A4, ALAD, MAPDA, KCNJ16, POLA1, FJX1, CYP4F11, ANK3, PSMF1, PEX26, PPP2CA, RYR1, BCR, ERCC5, PEX16, UPF3B, KBTBD8, PRKAR1A, PRKCE, HTR2A, POF1B, TSC2, SPO11, CCL7, MAPK8IP1, ZBED1, HCFC1, IARS2, DNAJC19, IRGM, CLASP2, DDX3X, GEMIN4, DKC1, PARP10, NOS1, FZD2, RPL31, EXOSC7, HEY2, JMJD1C, GPR101, PSEN1, PIK3CA, COL1A2, CLDN1, ASXL1, G6PD, PSMD1, FUT6, SH3PXD2A, THBS1, SYT8, PLOD2, NUP160, NEK10, GSN, LARS2, EIF2B4, APC, IKBKE, DNMT1, SLC39A13, DEGS1, PPP1R3D, RBPJ, SDCBP, RETNLB, TNFSF13, ABCD2, HDAC1, WDR19, PPID, FKBP1B, KLF4, PLA2G10, PTPRS, GOT2, LRIG2, NOL3, ERCC8, FIBP, HSPA2, PRPF3, CXCR4, PURA, TERT, ALX3, EPHB2, SMARCAD1, INSR, CYP2U1, NEK2, BTBD7, PSMD10, MAPRE1, SKIC2, MAFB, MRPS18A, PLK4, NTF3, WNT7A, NTNG1, NBN, VGLL4, LDHA, CDC6, PPT1, SMAD6, FOXK1, CDC40, COL4A3, ATP13A2, SLC9A9, COL6A2, CHM, LLGL1, LRP3, APAF1, LETM1, PTPRN, TRPV2, GCDH, HOXA2, FYN, ITGA2B, OR2M4, NUP35, DHX37, NR3C1, SNRPN, TAS2R43, CYP8B1, AKR1C4, SLC5A5, CASP2, CTTN, NETO2, CCDC8, SASS6, IFNG, ZBTB1, AP1S2, SDHC, PRKACB, RFC2, B3GNT6, OMG, MRPS6, RAD21, RAD54L, GPR55, SGTA, BID, EXOSC3, VSIG1, MMP23B, ACADVL, TLR3, GEMIN8, SWAP70, SMAD3, PITX2, BIN1, NUCKS1, TTLL4, RPL22, EPM2A, SERPINF1, OR1N1, GMFB, SLC26A2, ATP11B, NOS3, GAS1, RAD23B, TSC1, PSMC5, GANAB, ODC1, PTPN1, S100A13, CDC25B, USP12, RDH11, BCCIP, RAB18, SIRT2, RYR3, ABLIM1, NARS2, KHSRP, SOX13, ATXN10, VEGFA, RAB14, PDE4C, ZNF703, LBR, NR1H2, TRPC7, CALR, CYP4V2, NPTN, ACTG1, PHF5A, BAZ1B, LSM14A, PIGV, PHLDB2, ISL1, COL4A1, BBS4, STYXL1, SHPRH, NONO, RPL38, STIM2, NUPR1, APOC1, KYNU, IL17RC, PSMC2, BLK, CLCN7, MBD3, FKBP1A, CCL5, NFATC1, NUP62, CTDSPL2, HARS2, ZBTB20, PRPF19, MUSK, ERLIN2, SEC24D, TMEM176B, LIME1, GMPPA, AP1G2, CNOT7, ATP7A, RANGAP1, NSUN2, METTL3, COL22A1, PDGFRA, ARID1B, PSMB6, BBC3, STK39, CCDC47, WNT9A, HIP1R, ATP6V1B1, DDX10, MKKS, GCG, RGS2, RIF1, NAGPA, RSL1D1, USP47, PAK2, FBN1, FDFT1, TPCN2, KMO, STAT5B, HSPA1A, PML, SLC35D1, ARX, ALKBH1, VAMP3, PIK3R2, TRAPPC2, ALG1, SCN7A, MAP2K1, IGF2R, MAPKAPK3, HPS1, SPG21, HSP90AB1, SEMA5B, CHRNG, GATA4, ATP6V1G2, DYRK1A, EMP2, PDGFRB, SRF, MAP2K3, DNAH17, NBL1, IRF3, ARL3, COG3, CFB, NME1, SPIRE1, FZR1, RERE, ELN, SLC35A3, GPR68, PDE3A, SOS1, UBQLN2, GPR27, HTRA2, TGFBR2, TULP3, KIR2DL4, MDK, ITLN1, OTX1, SYK, PDE6B, KCNJ15, ARHGEF2, LTAP1, RPS6KB1, TBX3, LDLR, RRM2B, UPB1, TRPM4, PAQR6, SP5, ERBB2, TM2D1, ZNF143, GUSB, SLC4A1, VPS13A, DCTN1, ZRANB3, STEAP3, TK1, ZW10, SLC29A3, FBXL3, CDK5RAP2, CHKB, FANCG, RRAS2, GOLPH3, DDB1, SLC25A5, CACNG5, BACH2, PAF1, FURIN, HDAC10, NLGN1, NEU1, TMED9, FABP1, HSBP1, UGCG, IFI16, TOX, SLC4A8, TRIO, EGF, MRPL16, DYNC1LI2, CDK10, REEP3, SLC9D1, GNPAT, BCL3, POLH, MRPL12, HIPK2, HRAS, ACSL6, THUMPD3, PINK1, RBM15, DOK2, DOCK1, NCOA1, SPTLC3, ATIC, PARP1, RBBP8, KLRK1, SRP9, AHI1, IFIH1, DNAL1, SYF2, RB1, KALRN, UBE2L3, OR1A2, PMM2, VCL, KCNH2, SLC8A2, ITGB1, PIGB, SCO2, IL6R, AUTS2, PRKD2, UBE3B, BANP, PPP1R11, GBF1, CD36, AKT2, LYN, CR2, CD47, TNFSF10, EIF2B2, TRIP11, ITGA5, VGLL2, RAC1, OR5D14, RPS15A, TP53, CNOT10, SNAP29, NAP1L1, AEBP1, PRDX2, BCL2L1, FANCF, ACSL3, GCC2, MRPL17, ALKBH8, OPA1, MYH3, FGFR3, RAPSN, MCM3, MAGEF1, ALPI, FBXW4, LTA, AKT1, FAM111A, MCTP2, GBA1, CBLB, ADAMTS1, AKTIP, RABGEF1, ARL2BP, YOD1, AURKB, TFDP1, METTL4, ATP11C, PLXNB1, RBL1, CLASP1, EED, CHD7, IL12A, SMARCB1, ALDH18A1, OPRD1, NTRK2, CABP4, PIK3CG, MRAS, BMP6, VASP, OASL, POLK, TFF3, AHSG, GREM1, DUSP26, GNAS, IL7R, ATP2C1, RHOA, F9, DKKL1, ZNF408, DDIT3, ALMS1, ACTB, LARP6, MICAL2, SAR1B, NCOR1, EBP, EFNA1, SLC10A2, CD40, CHID1, SLC39A12, LIG3, LEPROT, CCNB1, VWF, PTPN2, DHX8, LACRT, FLNB, PHC1, PCSK6, MLXIP, IL6, F8A3, USP9Y, HSD17B4, DKK3, CALM3, SNX10, HK1, PDSS2, ACLY, HUS1B, CLN8, ROCK2, HLA-B, ABCC9, FOXC2, USP9X, YTHDF1, LUZP1, GSTM2, IL5, CLDN20, TGFB3, MASP1, KCNMA1, IBTK, PDK4, DISC1, SLC15A1, SOCS5, ACE2, NGLY1, BTK, SP100, P2RX2, TAC4, PPP4R2, TRPV6, GIT1, MTO1, CHST3, SYT7, DHCR24, RAD51, SULT1A4, NUP107, PPP2R5D, CLEC4G, TUBB2A, CDC42, COG8, IL15, FAH, NPR2, DOCK8, SPEN, G6PC1, NEK4, RNF8, SLC13A2, NXT1, SDHA, ATP6V1C1, TCF20, YWHAE, NCOA4, PIK3CD, USP18, PTN, IFT81, DDX6, ILF2, FUS, INSIG2, MTA2, ADD3, LPIN1, COG4, CCDC68, ASCL1, SLC9A7, MRPL48, SURF1, FOLR1, PPARA, TNFRSF4, NDUFA12, TXK, FBXO5, APOA1, PRICKLE1, PPP1R15B, HTR2C, TRIP13, TMEM38B, PDE9A, WRN, SORCS3, GABRG2, PRKCD, PAX7, FTO, GAS6, PEX11B, LRSAM1, SIX4, SPTLC1, SDHB, B4GALT7, VRK3, MBIP, POM121, RAD51C, AGER, MED12, VPS16, PPIL2, POLR2I, TWIST1, DMBT1, SACS, ZDHHC9, PROP1, TOR1A, EP300, ADAR, XRCC6, ETFB, ST8SIA6, JAK3, ATP1A1, NUP85, TRIM25, TRMT5, ECHS1, EIF2AK4, CDH23, ERBB4, EMD, IL27RA, HIRA, VDR, ADAM7, EDN2, CASQ1, GUCA1A, CPLX1, PHKG2, FOXP1, PTGER4, MEF2D, DAND5, GLTP, SETBP1, TAB3, DLG3, ACOX2, SYNE2, BAG3, KCNB1, CDC26, KLHDC8B, GMNN, BNIP1, BBS2, RPA4, HGD, CLIC5, POP5, SMAD7, CAMTA1, INS, NFASC, CYFIP1, SDC2, SLC22A4, TPM1, TMTC3, UQCRC1, SLPI, PLK1, B4GALT1, SREBF2, ATM, KCNQ1, HLA-E, BMP7, MAPT, LRP8, COBL, PTGS1, CHIC2, P2RX4, LRRC8A, HMOX1, SHOX2, CCNH, RNF111, ADRB3, PLEKHA3, AMPD3, GGCX, QRSL1, HOXA7, GNAT2, CACNG6, USP7, RNF6, CREB3L1, LRP5, MAPK3, NFIX, CACNA1A, LTBP1, RYR2, FHL1, PKD2, MC1R, GATA3, MDM2, PEX5, ARSB, MAP2, STX19, MYH7, MDC1, PFN1, PKD1, MBD5, SIX5, BMPR1A, SNCA, CLCN5, ATRX, PPP2R5B, NF2, HCK, PYGL, CD3E, SDHD, MYH4, OFD1, G3BP2, SFTPC, RAB3GAP1, RPLP1, CEP72, PI3, GATA5, WAC, SCNN1G, DAZ3, OXR1, CHEK2, GNAI1, SNX14, TCF4, CDKL5, SLIT2, MEGF8, CEP57, KLRC4, SESN1, TREM2, SLC17A5, TNFRSF21, RPL13, ACTG2, BAP1, ANAPC5, PPIA, CHMP4A, NDUFB1, IFT52, CDH2, SBF2, SFRP1, MYOD1, SMOC1, DSG1, SCPEP1, HLA-A, PSME2, TPM4, GNA12, MTM1, PEX3, CEP290, E2F4, SH3BP1, LGALS9, HDAC4, EID3, TRPM2, SNW1, DLL1, PDXP, ANGPT1, MPL, PPP1R16B, LMOD3, ATP1B1, USP27X, PDE7B, KCNK9, UQCRFS1, F2R, PLCG2, APLN, EPS15L1, MICAL1, SLC25A11, DNMT3B, PCYT1A, SLC2A1, MAPRE3, LAMB2, MAP4, CLK4, CNIH3, UGP2, SESN2, ZNF449, UBE2A, SLC25A36, SULF2, PIM1, OBSL1, HUWE1, IRF2BP2, EIF4G1, C21orf91, ABCB6, CLTC, ITGB2, EPOR, NDEL1, ARC, TLR9, NTN1, PIAS1, ANXA2, EPB41L3, BRD2, PTPRQ, CTNNA2, RAN, SCN1B, B2M, RPS19, CPT2, EIF4EBP2, CSNK1A1, KRT10, HCLS1, MCOLN3, GBX2, ITGAM, STAT1, TGFB1, APP, IL10RA, ENTPD3, MYO7A, DAB2, ZDHHC4, ONECUT1, TNMD, CCR2, PIGN, GCSH, SCN3A, CCT5, YY1, TGFBR3, DNASE1, BCAR3, FERD3L, BAD, MYD88, TYRO3, PLOD1, REST, ZNF41, PPP1CA, HSPA5, DPF2, RIGI, CTSB, DBI, COL11A1, MAN2B1, S100A16, CACNG8, GAA, GAK, NF1, NUP214, SCGB3A1, SMARCA2, ST8SIA4, CREBL2, PMAIP1, SHCBP1, ANKRD17, SRA1, POPDC1, GRIA3, HSPA1L, HLA-DPA1, CD244, PDE8A, PPCS, DPYSL2, PITPNM1, GDAP2, PITPNB, ITCH, MDH2, EGR1, MRPL23, CNOT8, P2RY1, OAZ3, NID2, EREG, ATP1A3, NDUFA9, THRAP3, PTTG1, LMNB1, THOC2, PPM1D, CAMK2G, STXBP4, LEMD3, MED4, RAB3A, USP26, LEF1, BACE1, HMGA2, MRPL41, KPNA1, PAFAH1B1, PHEX, SIM1, IQSEC2, SLC13A5, P2RX1, PMP22, CTDP1, PDZD8, SDF2L1, AIPL1, LIMK1, CD300LF, LMX1B, ID3, AP2B1, DYNC2H1, GABRD, CDT1, HLA-DRB1, NOTCH2, KCNK1, C12orf57, NPHS2, PSMA4, DOCK11, HESX1, SMCHD1, YWHAH, PTK2B, ADRB2, SMARCE1, TSEN54, PPP2R1A, MAPK15, FOXP3, CNOT1, CLCNKB, CHMP4C, UTRN, SYNE1, SPHK2, ASH1L, UBE3A, SF3B1, ATN1, NRP1, NUP88, GSK3B, PMPCA, ALDOA, WNT7B, POMT1, SRC, CRMP1, YME1L1, NHERF1, CD1A, NR1H4, OR2T6, MMP8, BCL6, PEF1, ODAD4, TAF6, COX7C, SYNJ1, TNFSF15, MIER1, MTHFR, GABRA2, GABRB3, ZC3H12A, NOG, KLF9, CYBRD1, TRIM62, CCBE1, ANKRD11, RET, SH2D1A, IL4, KL, OR1N2, GPX4, DCHS1, SPI1, RAD23A, PTPN6, MAT2A, ESPN, CRY2, RPS29, GNA11, EIF2S1, KCNJ1, WDR26, PFKFB3, WDR1, CBL, PHF19, FGA, DLG2, ESR1, MDH1, TSEN34, ASAH1, PELO, CTNND1, EIF2AK3, F2RL1, SIRT3, ZDHHC7, AIRE, PSMD12, UFC1, DNAI1, COL7A1, TNPO1, MITF, CD200, SMO, GRB2, ATF4, DEAF1, SESN3, PIGT, FZD5, PCK2, AIFM1, UBQLN1, ITPKA, ABCD4, CTNNA1, SMC3, TPK1, ARID1A, CYLD, CP, NME7, ENG, IL6ST, RNF40, SMPD3, IL20RA, ABCA4, NDUFS7, CHMP2B, ANKH, NPLOC4, EDEM1, PEX12, CSNK2B, VPS25, CHST6, PRKAG2, HLA-DRB5, CYP3A5, TIE1, GRSF1, STOX2, IL18R1, INPP5E, DNASE1L2, PSMC3, NEK1, MMAB, MFAP5, CCL20, RPGR, LCMT1, WDFY3, MAOB, SLFN13, VPS13C, HLA-DPB1, KIF7, MCM7, SCO1, SLC39A6, DNAJA3, CPNE2, SHC1, ATP2B4, CDA, PSMB5, SLC26A6, BBS7, TP53BP1, SLC27A1, CYP11B2, GPC1, EPB41L1, LTBR, DKK1, FOXH1, MCM8, FBXL17, PEX6, RFT1, TGDS, PSME1, IL1B, KIT, ZNF622, CD46, INPPL1, SLC7A7, PRKDC, DRG2, COX11, BSND, MFN2, SFRP2, GPX1, GORASP1, HADHA, BMP2, SULF1, CTNNB1, KCNAB1, SETD1A, FOXRED1, DPH1, IL18, HAPLN2, SIX3, SLC24A3, OXSR1, NXN, SYVN1, KCNK3, CNTNAP2, NTRK1, TRIP6, KLHL3, BRCA2, PTPRF, STAC, CD28, DPYSL3, RREB1, CCL3, ZNF304, VANGL1, MAFA, OSBPL3, AFF4, GPHRA, NFIB, PGM2L1, MNS1, RAB5A, LEFTY2, HSPA14, CENPM, ALG9, NDST2, TRAF6, EYA4, FGFRL1, PPP1R14A, TTL, RPS6KA3, CCNF, ABHD10, SNAP25, ADAMTS10, P4HB, BRSK2, ECE1, DVL3, LSM1, NNT, CRX, CYP1A2, GPNMB, ACD, UBB, VCP, CDKN1B, SCARB2, CAMK2B, TNPO3, NDN, RTN4R, RPL27, TACR3, CYP27A1, GCNT2, PPP2R3B, TLR7, ZRANB1, KRT23, INHBB, NBR1, TERF2, RAB20, CDK5R1, NDUFC1, KDR, HIF1A, KRT26, HOOK1, IVNS1ABP, AHR, NDE1, ACSL5, DMAP1, SOX4, POMGNT1, BGN, ITGA7, NFKBIA, CCNA2, NR3C2, GLB1, SMYD3, SMARCA4, TBC1D10C, TCEA2, GDI2, SEC61A1, PSMA2, TRIM36, CNTNAP1, GFM1, GABRE, NCR1, SCFD1, LCTL, RSPO2, HSPG2, ELF1, COL6A1, FGL1, PSMB10, JAK2, IL12RB1, NOX1, CAV2, SLC25A24, FER, HAO1, DDX5, CCND2, OGDH, TAOK1, L1CAM, CLIC4, PSMB2, IDH3G, ATP7B, BIRC6, ARG2, PYCR1, SLC12A2, PTP4A2, HCN1, CCR6, NDUFV1, TRMU, TYROBP, EXTL2, SLC6A12, AVP, TFAP2A, TAF12, SETDB1, TAP2, C3, AKR1D1, MIF4GD, SPN, NLGN2, DAXX, HLA-DQB1, KEL, LMBRD1, ATP1A4, SDCCAG8, GALC, NADK, NDUFA1, CNOT4, LIG4, PKNOX1, EPDR1, SLC44A1, ATG12, RPL27A, PLXND1, ENPP1, PDE8B, RFX5, HAP1, PALLD, ST3GAL4, DNM2, KRT1, HK2, TAF1L, NLRP1, THBD, MUC1, LAMP2, FBN2, OTX2, TRAF7, RAB8A, RPSA, ELAC2, TICAM1, KISS1, DLST, ITGA3, CPN2, VPS11, PPP3CB, LCP1, DALRD3, POPDC2, SERPINH1, FEN1, PALS1, GPC3, SH2B1, IL21, LMNA, TPH1, FKRP, IL17D, AKT3, GSK3A, COQ2, ADAMTSL2, RUNX1, RORC, DGCR8, KIDINS220, ECT2, SHOC2, RBM3, CTRC, PPP2R3C, TAF1A, IGHMBP2, ELOVL6, PLA2G4D, NIN, PLA2G4A, VPS4A, HAL, PER1, CAV3, SYT3, MAP1B, SLC18A2, BCL11A, TBX20, PRNP, CASP10, GNAO1, MAP3K7, ITGB3, TRPS1, TNNI3, XYLT2, DPM1, PHF2, ANKRD55, NEK7, FLCN, KIF5C, SIDT2, SEMA3E, TNNT1, GPAM, IDH2, SMAD4, SH3GL1, CD79A, SLMAP, SLC29A1, MBTPS2, ITGA2, PRKACA, PTPN11, HES5, METRNL, MRPL52, DNASE1L1, IGSF11, DHX36, HNF4A, XRCC4, RPS28, AMFR, AGTR2, GLRX2, TEAD1, PEX10, CASK, TRIB2, BCL2, RAC3, CYP21A2, TUBB1, MSH6, DOCK2, SLC12A6, CIB2, NFKB1, PTEN, EDNRB, STK4, RPS27, MAPK1, GSTP1, MYO5B, NIPBL, TRPC1, PRKAA1, VNN1, LAMP1, ADIPOQ, ENTPD1, NR2F6, GYG1, PUM1, PLEKHH2, DYNC1H1, NCF1, CIITA, CUL7, GRIN1, MYH11, DAPK1, GATA2, NCK2, PIN1, STX18, RPS14, COL2A1, CHAT, TNFRSF1A, IMPACT, RRS1, OTOR, MYBPC3, SON, NAP1L2, IRAK1, NEK8, OTUB2, TBL2, HOOK3, WIPF1, SCTR, HLA-DRA, ATP6V0A2, TARDBP, HMGCL, TNF, POLR3B, EIF2S3, NKAP, ORMDL3, UTY, SOS2, NLRP3, EVC2, COL12A1, MTMR14, SCARB1, SNX6, IL10, TIFAB, METTL5, SPRED2, TRIM2, TBK1, CEP55, VAC14, FBXO38, PNPLA2, EDN1, GPT2, NKD1, ARHGDIB, STEEP1, CFH, INCENP, PYCARD, DGAT2, FBXO21, SEMA5A, ANKFY1, TGFBR1, ATP6V1B2, PTAFR, PTPN22, HYAL2, KCNRG, COL18A1, BRD1, PIGC, SVIL, BRCA1, STXBP1, TEK, STOML2, KCNN3, P2RY12, FLNA, AIF1, CNOT3, EEF1A1, PROK2, CALB1, CALCA, POLG2, MRPS9, MTR, SIRT1, QDPR, PGAP1, GTPBP4, APOBEC3G, LTF, MEIS2, SNAP23, DLD, PTCH2, EPS8, BUB3, MSH3, SGCA, FASLG, MAS1, RPS6, ENDOG, SLC45A1, PAK1, PHKA2, IFT140, AGXT, RAB13, CCDC69, DDX59, CDCA7L, PPARD, COMT, ABL1, TMEM98, RBCK1, TNC, RANBP2, ARF1
